Paper: PMC3346856
Gene lists read by software from the paper's tables and supplementary files (Rummagene). Names were converted to human gene symbols, whatever the organism studied; row order is not kept.

Column: v1.xml-Table_3-Gene; v1.xml-Table_4-Unnamed_0
Genes (5): CDH13, ESR1, DAPK1, RASSF1, MGMT
